Paper: PMC12925949
Gene lists read by software from the paper's tables and supplementary files (Rummagene). Names were converted to human gene symbols, whatever the organism studied; row order is not kept.

Column: mmc4.xlsx-Sheet1-Gene_Symbol
Genes (487): NEDD4L TTC7B UQCC6 SPATS2L TMED2 GRK5 NAB1 GATA4 WASHC3 CWF19L2 DERL2 SNAP23 TYK2 FXYD1 PPP1R3F EXOSC10 ARMCX4 PLCB4 CD47 PIGT DDR1 AAMDC VDAC3 CDK20 POLR2J3 ABI1 SLC19A2 TIMM23B ELP2 SUN1 FAM184A SORBS1 ASXL1 SPAG9 RUSF1 NCKAP1 ZBTB43 TMEM245 MICAL2 DCTD MYO18A ZNF138 ATP2B4 PTPN4 RPAIN MEIS1 CD46 SEC11A HACD1 CLYBL ADD3 BTAF1 PRDM11 RAI1 SSH2 GSDMB MEAF6 PARP11 SEC31B PPFIA4 KALRN MTA1 PDLIM7 APTX RWDD3 MACF1 MACROH2A1 AFDN NDEL1 NSD3 BCLAF3 USP28 PPP3CB DPF2 ESPL1 DMD GPALPP1 CALD1 RHOT1 MARK2 NAA16 PALM DDX3X TOM1L2 FLCN PLK3 REEP1 CFAP298-TCP10L KIF13A LDB3 CCSER2 BORA TET1 TMEM141 IZUMO4 NOL8 EXOC7 NUSAP1 KCNN2 MST1 KIDINS220 DPY19L2 ERC1 CCNT2 STAG2 ARFGAP1 IDH3B GLMP MTSS2 PTPRA KLC4 MRPL22 IMPDH2 RRN3 RPS2 CERS6 EDC4 PALLD GPATCH8 TCF20 DCAF6 NPTN MSS51 ZNF276 R3HDM2 PPP1R12B LMO7 HPS5 EIF2D COL16A1 ENO1 MADD YAF2 PUM2 ZNF106 FNBP1L ZFYVE21 IFT27 TMBIM4 MSI2 LTBP1 CCN4 DYRK4 TRIM22 CCDC82 PPP1R12A ARHGAP23 SMARCC2 MLXIP RBM24 TPM3 NNT SEC31A LPIN1 POMT1 OGA ASH2L TNIK PHACTR1 PEX5 MEF2A LIN37 DMWD DCAF8 MBNL1 KATNIP TMPO FCGRT TNNT2 OBSCN TBC1D4 AMHR2 STX2 PPTC7 TSPAN2 SLC38A2 ARNT UAP1L1 MAPK8IP3 RABGAP1L NAV3 GSN TMEM88 CACNA1C PHKB PAN3 TTN SLC7A6 DRAM2 ABI2 WBP1 IRAK4 CAMK2D PCNP DNAAF11 MAN2C1 SMTN GAB1 WSB1 LUC7L AP5M1 KANSL3 MYOM1 FRMD4B ANXA7 IGSF3 AKAP9 FCSK FHOD3 PICALM CRELD1 VLDLR ECHDC2 TEAD1 SVIL NDUFAF7 HSPG2 ITGB3BP MYO1B PLEKHH3 PTBP2 DEPDC5 FGFR1OP2 ZNF780B DTNA AHI1 TM2D1 ATG16L2 FBXO31 SSR2 B4GALT3 SF1 TJP1 ANKHD1 MBNL2 WDR20 PPFIA1 SYNM SDK1 ZNF418 PPIP5K1 CLDN12 ERLEC1 GOLGA2 PLEKHM2 F3 CAST TNK2 ZNF207 QKI ITGB1BP2 KLHDC4 DNHD1 LRRFIP2 UGP2 NQO2 TMEM167B RBM4B RBIS RBM26 PPFIBP2 ATP11C C2CD5 GOPC TRMT2B ENAH AGFG1 PTS ANK2 FLNB AP1S2 CDS1 SPIN1 RPS24 GDPD5 TECRL CCDC85A NCAPH2 ABRAXAS1 TMEM218 PDCD6IP PPIP5K2 PALM2AKAP2 CIC GGNBP2 TIAM2 CELF1 GABBR1 REEP2 ARID1B CTC1 SSRP1 TRAK1 MYH14 ATG16L1 DOCK9 GOLGA4 RPS6KB2 NDRG2 STOML1 FHL2 CMTR2 MAU2 LIMCH1 IFT122 PKD1 MINK1 RD3L TRIP10 SUGP2 VEGFA ARHGEF1 PRPF39 ABLIM1 MAP4K4 TACC2 CORO6 NAV2 AMY2B WDSUB1 SMPD4 IWS1 BMF UBE4B MARK3 PHKA2 FANCE GGT7 TTC27 ENO2 CLEC16A HECTD1 MYOF ARHGAP26 PTPRS ENOSF1 NCOR2 HCFC1R1 GPBP1L1 SLC9B2 PSAP DDX27 LTAP1 RBM41 CREM BBS2 PDLIM5 TMUB2 MOK TET2 GRAMD4 TNS1 PI4KB FAT1 SAMD4A SS18 TRMT11 SHMT1 RGS3 LAMA2 HAPLN3 KAT6A MAGI1 CAMK2B FN1 NPPB PACC1 S100A13 DPH7 RPL17 PHF19 U2AF1L4 PRMT9 FGFR1 KIFC3 CTDP1 DTNB CDCA7L RFFL PHLDB2 IRF9 OSBPL8 SNRPE HEATR5A TBC1D23 CAPZB SLC37A4 OXNAD1 PTPN21 WASHC1 ADSL WARS1 SORBS2 LRRFIP1 TRPM4 NUMA1 IMMT COMMD3 COL11A2 PARD3 TMBIM1 SYNE1 EXOC1 SAXO6 ALS2CL ZFAND1 RBM23 CMYA5 FXR1 DDX5 PFDN5 TNNT1 PFKFB4 FBXW7 NHSL1 WDR59 ZNF33B CHRM2 CFL2 TTC7A NCKAP5 PDE4DIP USO1 EFNA5 ST6GALNAC6 COL6A3 NADK2 PIGX RAPGEF1 CERS5 SLAIN2 TPM1 MATCAP1 RAD51D SEMA4G ARL6 MALT1 GAS2 CENPT ZDHHC11 RPL13A POSTN TMEM126A PAN2 MYL6 OGDH CEP290 CPNE1 BNIP2 MYO5A INO80C TBC1D20 SETD6 ANK3 POLG EXOC6B NFATC3 INPP4A SLC25A3 ARAP1 TNNT3 GFPT1 C1orf174 AKAP13 DDB2 CAPN10 PPT2 GALT EML1 TCF3 HNRNPAB MICAL3 HMGN3 ACSS2 TLE4 PAFAH2 WASHC2A CD36 SMAD7 EEF2K DMKN TRDN RABL2B PPP1R12C UBR4 SLC12A7 SUMF2
